Paper: PMC12630327
Gene lists read by software from the paper's tables and supplementary files (Rummagene). Names were converted to human gene symbols, whatever the organism studied; row order is not kept.

Column: main.nxml-Table_1-Gene_s
Genes (6): VHL FH MET FLCN BAP1 PTEN
